Source: Rummagene, which extracts columns of genes from supplementary tables. Genes are given as human symbols even where the study used another organism, and not in the table's order.

Genes (10): ATF2, ATF4, ATF6, CREB1, DDIT3, EIF2AK3, FOXO1, GAPDH, HSPA5, XBP1
Column: 41598_2018_21847_MOESM2_ESM.xlsx-Sheet1-Gene
Caption: Supplementary Dataset 1-primer sequences

Paper: PMC5823916
